Paper: PMC11906755
Source: Rummagene, which extracts columns of genes from supplementary tables. Genes are given as human symbols even where the study used another organism, and not in the table's order.

Column: 41420_2025_Article_2381.nxml-Table_2-Sites
Genes (7): HSPA12A, YTHDF2, ARF1, METTL3, LCP1, HMGB1, NCOA4
